Paper: PMC8864833
Gene lists read by software from the paper's tables and supplementary files (Rummagene). Names were converted to human gene symbols, whatever the organism studied; row order is not kept.

Column: 13287_2022_Article_2748.nxml--Gene
Caption: was used for qPCR reaction. The nucleotide sequence of primers is listed in Table **1**  Nucleotide sequence of PCR primers (Homo sapiens)RUNX2ALPLSP7COL1α1BGLAPSPP1CEBPαPPARγNAMPTβ-actin
Genes (6): ALPL, BGLAP, NAMPT, RUNX2, SP7, SPP1
